Source: Rummagene, which extracts columns of genes from supplementary tables. Genes are given as human symbols even where the study used another organism, and not in the table's order.

Genes (119): GC, SPP1, APOA1, CSN2, LPO, NPC2, HSPA5, PIGR, C3, ORM1, SERPINA1, ABCG2, C1S, PGLYRP1, A1BG, LRG1, RNASE1, SERPINF1, C4BPA, RNASE4, NME2, CFI, KRT79, CLU, PSAP, CTSB, LBP, FGA, CTSL, TTR, JCHAIN, SERPINC1, TF, CD14, DAG1, GLG1, FGB, CLEC3B, ALB, FGG, APOH, FN1, LTF, GRN, B4GALT1, BTN1A1, ITIH4, FABP3, KRT1, CSN3, CHI3L1, SERPINB1, C6, CFH, FOLR1, SLC38A10, HHIPL2, MUC20, CFB, THBS1, CTSZ, PTGDS, B2M, CRISP3, IDH1, F2, TIMP2, ACTA1, SAA1, GP2, HPX, FASN, APOE, BGN, GSN, LPL, EZR, RAC1, C2, NUCB2, HP, CRISPLD2, MUC1, SELENOF, PLIN2, AHSG, OS9, YWHAE, PPIA, C7, APOA4, SERPINF2, XDH, PLG, ITIH1, CSN1S1, CFD, ACTB, SDF4, LDHB, CD36, PRDX4, NELL2, PTHLH, A2M, C5, FGFBP1, RETN, LALBA, IGK, WFDC2, KNG1, TGFBR3, DNAJC3, P4HB, NUCB1, SIL1, CD59, AZGP1
Column: mmc3.xlsx-DML_raw_data-Unnamed_2
Caption: Supplementary material

Paper: PMC4885146
